Paper: PMC8612733 (part 3 of 3)
Gene lists read by software from the paper's tables and supplementary files (Rummagene). Names were converted to human gene symbols, whatever the organism studied; row order is not kept.

Column: elife-71982-fig7-data1.xlsx-Sheet2-Gene_Symbol
Genes (485): ABCF1, ACIN1, ACLY, ACTA2, ACTG1, ACTN1, ACTN2, ACTN4, ADAR, AHCTF1, AHCY, AHNAK, AK9, ALG13, ALMS1, AMOT, ANKFY1, ANKRD17, ANKRD30BL, ANXA1, ANXA2, AP1B1, AP2A1, ARHGAP21, ARHGEF2, ARMC6, ASCC3, ASPH, ASPM, ATP1A1, ATXN2, ATXN2L, AZGP1, BACH1, BAZ1A, BAZ1B, BCAP31, BCLAF1, BLMH, BMS1, BPIFA1, BRCA2, C1QBP, CAD, CAMSAP3, CAPRIN1, CAPZA1, CAPZB, CAT, CCAR2, CCDC175, CCDC88A, CCDC88C, CDC42BPA, CDC5L, CDSN, CEP170, CEP290, CEP350, CHD5, CHERP, CKAP5, CLASP2, CLNS1A, CLTC, CNOT1, COPA, COPB2, COPRS, CORO1B, CORO1C, CPA4, CPSF1, CPSF2, CSE1L, CTNND1, DAP3, DBN1, DCTN1, DCTN2, DDB1, DDX17, DDX20, DDX21, DDX24, DDX27, DHX15, DHX30, DHX36, DHX37, DHX57, DHX9, DICER1, DIDO1, DIRAS2, DMBT1, DNAJC13, DNAJC9, DOCK4, DOCK7, DSG2, DYNC1H1, E2F7, E4F1, ECM1, EDC4, EEF1A1, EEF1G, EFTUD2, EIF2AK3, EIF3A, EIF3B, EIF3C, EIF4B, EIF4G1, EIF4G3, EIF5B, EIF6, ENO1, EPB41L2, EPB41L3, EPRS1, ETFA, EXOSC10, FAM120A, FAM120C, FARP1, FASN, FLII, FLNA, FLNB, FMNL2, FRYL, FXR2, G3BP1, G3BP2, GADD45GIP1, GAPDH, GEMIN4, GEMIN5, GGCT, GID8, GNL2, GOLGA3, GTF2I, GTF3C1, GTF3C2, GTF3C3, H1-1, H1-2, H2AC12, H2BC3, H4C1, HBB, HCFC1, HDX, HELZ, HERC5, HNRNPA1L2, HNRNPAB, HNRNPC, HNRNPCL2, HNRNPD, HNRNPF, HNRNPH1, HNRNPH2, HNRNPK, HNRNPM, HNRNPR, HNRNPU, HNRNPUL1, HNRNPUL2, HSP90AA1, HSP90AB1, HSP90B1, HSPA1B, HSPA1L, HSPA4, HSPA4L, HSPA5, HSPA8, HSPA9, HSPB1, HSPH1, IDE, IGF2BP1, IGF2BP3, IGHMBP2, ILF3, IPO8, IQGAP1, IRS4, IVNS1ABP, JAK1, JCHAIN, KIF23, KIF2A, KNG1, KRABD3, KRI1, KRT78, LARP1, LARP1B, LARP4, LARP4B, LARS1, LAS1L, LIMA1, LMO7, LRPPRC, LTBP1, LTF, LYZ, MACF1, MAGED1, MAP1A, MAP1B, MAP3K7, MAP4, MAP7D1, MAP7D2, MATR3, MCM10, MCM3, MCM5, MDC1, MGA, MKI67, MNAT1, MOV10, MPRIP, MRPL1, MRPL12, MRPL18, MRPL19, MRPL23, MRPL24, MRPL37, MRPL38, MRPL39, MRPL40, MRPL41, MRPL43, MRPL44, MRPL46, MRPL48, MRPL49, MRPL53, MRPL58, MRPS22, MRPS31, MTHFD1, MTREX, MYCBP, MYCBP2, MYH10, MYH14, MYH9, MYL12A, MYL6, MYO1B, MYO1C, MYO5A, MYO6, NAT10, NFX1, NKRF, NOM1, NOP2, NPM1, NSUN2, NUCLEOLIN, NUMA1, OBI1, OBSL1, OGT, OSBPL8, OTUD4, PABPC1, PARP1, PAXBP1, PBRM1, PDCD11, PHRF1, PIP, PKM, PLEC, PNP, POF1B, POLR1A, POLR2B, POLR3A, POLRMT, POP1, PPM1A, PPM1B, PPP1R12A, PRDX1, PRDX2, PRKAR1A, PRKDC, PRMT5, PROSER1, PRPF40A, PRPF6, PRPF8, PRRC2A, PRRC2C, PRSS2, PRSS3, PSMA4, PSMA6, PSMA7, PSMA8, PSMD14, PSMD2, PTS, PUM1, PWP2, RAD50, RAI14, RANBP2, RANBP9, RB1CC1, RBM10, RBM19, RBM27, RBM28, RBM5, RBM6, RBMX, RFC1, RIF1, RIOK1, ROCK1, RPL10, RPL11, RPL12, RPL22, RPL23, RPL23A, RPL24, RPL27A, RPL29, RPL3, RPL31, RPLP1, RPLP2, RPS13, RPS14, RPS15, RPS15A, RPS16, RPS18, RPS19, RPS2, RPS20, RPS21, RPS24, RPS25, RPS26, RPS28, RPS29, RPS3, RPS3A, RPS4X, RPS6, RPS8, RPSA, RRBP1, RRP15, RSBN1L, S100A14, SACK1H, SAFB, SAFB2, SART1, SBF1, SBSN, SCAF4, SCYL2, SEMG1, SF3A1, SF3B1, SF3B2, SF3B3, SFPQ, SHMT1, SLC4A1AP, SLIT2, SMARCA1, SMARCA4, SMARCA5, SMARCC1, SMARCC2, SMC1A, SMC2, SMC3, SMC4, SNCA, SNRNP200, SNRPB, SNRPD2, SNRPD3, SNRPE, SNRPF, SON, SPECC1L, SPIN1, SPINDOC, SPTAN1, SPTB, SPTBN1, SPTBN2, SRBD1, SRCAP, SRPK1, SRPK2, SRRM2, SRRT, SRSF7, SSB, STK38, SUGP2, SUPT16H, SUPT5H, SYNCRIP, TAB1, TAB3, TAF4, TAF4B, TBR1, TET2, THOC2, THRAP3, TIGD4, TJP1, TJP2, TNRC6B, TOP1, TOP2A, TOP2B, TPR, TRIM28, TRIP12, TSR1, TUBA1C, TUBB, TUBB2B, TUBB4B, TUT7, TXN, U2SURP, UBA52, UBE2O, UNC45A, UPF1, USP10, USP7, UTP14A, VCP, WDR3, WDR33, WDR6, WDR77, WIZ, XAB2, XRCC5, XRN1, XRN2, YBX1, YBX3, YPEL5, YTHDC2, YWHAE, YWHAG, YWHAZ, ZC3H11A, ZC3H18, ZC3HAV1, ZCCHC8, ZDBF2, ZFR, ZNF20, ZNF638
